Paper: PMC12137647
Source: Rummagene, which extracts columns of genes from supplementary tables. Genes are given as human symbols even where the study used another organism, and not in the table's order.

Column: 41467_2025_60474_MOESM1_ESM.pdf-0-Antibodies
Genes (5): BMP7 OLFM4 SOX10 TH UCP1
